Paper: PMC13520093
Gene lists read by software from the paper's tables and supplementary files (Rummagene). Names were converted to human gene symbols, whatever the organism studied; row order is not kept.

Column: mmc1.pdf-3-Unnamed_1; mmc2.pdf-17-Unnamed_1
Genes (22): AKR1B1 ATP5ME CCL5 COL6A3 CPE CTSL CXCL10 DDIT4 FN1 ID2 PLIN2 RPL35 RPL41 RPS11 RPS24 RPS27L RPS5 SNRPG SSR4 TERT TMEM25 VAMP8

Column: mmc1.pdf-4-Unnamed_1; mmc2.pdf-18-Unnamed_1
Genes (15): AHNAK C3 CXCL6 FBN1 FKBP5 HSPG2 IGFBP5 JAK2 LAMA2 LRP1 PADI2 PRB3 TGFBI THBS1 ZFP36L2

Column: mmc1.pdf-5-Unnamed_1; mmc2.pdf-19-Unnamed_1
Genes (23): ACTG2 ATP6V1G1 CAVIN3 CENPE COQ8A CSRP3 DPYSL3 FLG2 FOLR1 HRC LDB3 MICU2 MYH9 MYL9 PACSIN1 PACSIN3 PDLIM3 PPIL1 PYM1 S100A4 SDHC SOD3 TAGLN

Column: mmc1.pdf-6-Unnamed_1; mmc2.pdf-20-Unnamed_1
Genes (17): ARG1 CACNA2D1 CALM1 CD36 CD47 CD81 CNOT3 GLRX GSTT2 HSPE1 ICOSLG JUP MYL4 S100A7 SOD1 SOD2 SPPL2A
